Paper: PMC5862094
Gene lists read by software from the paper's tables and supplementary files (Rummagene). Names were converted to human gene symbols, whatever the organism studied; row order is not kept.

Column: medscimonit-24-1511.nxml--Gene_expression
Caption: subjects, but no significant differences were seen in IL10 and HSP70 gene expression levels (**Table 6**)  IL10, IL18, IFNG, IFNGR, CRP, and HSP70 gene expression levels in patients with active Behçet’s uveitis and a control groupIL10IL18IFNGIFNGRCRPHSP70
Genes (6): HSPA1A, IL10, IL18, IFNGR1, IFNG, CRP
